Paper: PMC6054935
Gene lists read by software from the paper's tables and supplementary files (Rummagene). Names were converted to human gene symbols, whatever the organism studied; row order is not kept.

Column: table_5.xlsx-Foglio1-Supplementary_table_5_Genes_modulated_in_PsA_patients_versus_healthy_subjects_and_included_in_the_modules
Caption: connected genes (modules). By this analysis we could extract 16 modules (M1–M16, see Table **S5**)  Genes modulated in psoriatic arthritis patients versus healthy subjects and included in the modules  Click here for additional data file
Genes (88): CUL5 ASB6 FBXL16 RNF126 PRPF38A RNF123 SF3A3 RPS21 RPL36AL ASB12 LSM6 FBXL14 SRSF3 RPL31 CPSF7 RPL35 MGRN1 UBE2V2 SF3B4 NUDT21 CUL3 HNRNPL SNRPD3 HECTD3 SMG9 RPL22 TRAIP HNRNPH2 MRPL2 FBXO27 UBE2A FBXW5 WBP4 SMG7 FBXW7 RSRC1 SF3B1 SRRM1 RPS14 POLR2L LRRC41 SNRNP40 RPL23A NEDD4L CUL1 SMG5 RPL19 RBM22 HNRNPC SRSF5 UBE2M EIF4G1 SYF2 UBA7 SRRM2 MRPS2 HNRNPA3 RPL7A RPL6 RPL21 TRA2B TRIM32 HERC5 RPL26 HNRNPUL1 FBXO44 CDC5L SART1 PLRG1 MTREX SH3RF1 RPLP2 RPL23 RPL18A TRIM71 CTNNBL1 U2AF1 TRIM41 LSM7 RPL14 SF3B5 SF3A1 RBBP6 SF3B6 UPF1 SRSF7 UBE2L3 FBXL19

Column: table_5.xlsx-Foglio1-Unnamed_1
Genes (40): RNF146 CXCR1 PSME3 CCNA2 ADCY7 PF4 PPP2R5C PSMD4 PSMF1 PSMA7 BUB3 PSMA4 C3 GNAI1 TNFRSF1B DVL3 RELA PSMA1 LPAR1 CCNE1 CXCR2 TNFSF12 PLK1 GNB2 PSMC1 PSMC4 AXIN1 AXIN2 ANAPC16 PSMD6 TNFRSF12A PSMB1 CDC6 ADCY3 TRAF2 TRAF3 CCR7 GABBR1 PPBP P2RY12

Column: table_5.xlsx-Foglio1-Unnamed_2
Genes (14): SSB DDX59 NOL6 DDX52 DDX50 GNL2 DDX10 ASCC3 DDX49 DDX27 BMS1 GRWD1 PWP2 RIOK2

Column: table_5.xlsx-Foglio1-Unnamed_3
Genes (57): EP300 INTS11 TAF6 VAMP2 MRPS31 RFC1 RPRD2 ZC3H8 REPS2 RFC5 KIF15 MRPL46 FYTTD1 POM121C MYBL2 PALB2 WASL PCNA MRPL47 KIF20A DNM3 CUL4B NUP214 THOC6 RAD23A EPN1 XRCC3 ERCC1 ARPC5 DYNLL1 GBF1 DAP3 CHEK2 ARFGAP1 MRE11 AAAS SH3GL1 POU2F1 POLD2 SYNJ2 RPA3 POM121 XRCC6 HMGN1 XRCC1 NUP62 SNAPC2 AP2A2 KIFC2 VAMP4 AAK1 NABP2 POU2F2 ERCC2 RPRD1B MRPL38 PACSIN3

Column: table_5.xlsx-Foglio1-Unnamed_4
Genes (19): SRP54 MRPL1 NACA BOP1 EIF4A2 NOL9 SRPRA PELP1 RPL7L1 SRP14 SPCS2 RPL10A EXOSC10 EIF3M MRPS9 EIF4B RPL7 RPS16 RPL17

Column: table_5.xlsx-Foglio1-Unnamed_5
Genes (33): NDUFB11 ERP27 BET1L UQCRB PMPCB NBN NDUFA10 TIPIN NDUFA3 CCT4 NDUFA6 ATP5MF ATP5MG PRKDC HSP90AB1 NDUFA5 MAPK3 PRKACB ATP5F1D UQCRC1 CLSPN HYOU1 P4HB NDUFB6 GORASP1 TMEM115 NDUFS8 NAPA H6PD MAP2K2 CCT7 CYCS NDUFA12

Column: table_5.xlsx-Foglio1-Unnamed_6
Genes (7): WASF1 MYO1C WAS BAIAP2 WASF2 WIPF1 FCGR3A

Column: table_5.xlsx-Foglio1-Unnamed_7
Genes (7): BPTF TRIM24 TAF7 BRPF3 TAF12 TAF2 TBPL1

Column: table_5.xlsx-Foglio1-Unnamed_8
Genes (7): EIF3K TPX2 ANLN DEPDC1 TK1 FOXM1 SACK1D

Column: table_5.xlsx-Foglio1-Unnamed_9
Genes (49): BCL9 RAB1B MED22 SAP18 MED25 SETD1A PHF12 PHF21A COPE SHC1 SRGN FZD6 MARK3 TCF7 SHOC2 BCL9L RIT1 RAB11A ENG LRP5 ATP6V0C KDELR2 LRP6 ATP5PB RAF1 IGFALS MMS19 MMRN1 GSK3A ACTN4 PPARGC1A PYGO2 ATP5MC2 SOS1 PCYOX1L TGFBR2 LGR4 MED15 CDK13 COPG2 CCNL1 KDELR1 RB1CC1 TCIRG1 IGF1R MED16 RAP1A TOR4A COX4I1

Column: table_5.xlsx-Foglio1-Unnamed_10
Genes (28): MTMR14 CDIPT PIP5K1C PIK3C2B H2AC6 PLPP2 FASN PLPP3 POT1 RANBP10 PI4K2B LPCAT4 ARMC8 SLC27A1 AGPAT2 CARM1 EP400 SAP130 HDAC10 LPCAT3 RANBP9 TERF2 RMND5A ZDHHC3 TBL1X YPEL3 MORF4L1 PLCD3

Column: table_5.xlsx-Foglio1-Unnamed_11
Genes (30): KLRF1 LAMA3 PHB2 CD226 CD7 CD247 ITGB4 COL14A1 LAMA5 H1-3 CIITA CD79A GZMA HCST FLT3LG CD244 GBP1 H1-4 LILRB2 IK KLRB1 TRIM48 FAM168B LAMC1 LAMA2 GBP2 H4C14 SPI1 DAG1 H1-2

Column: table_5.xlsx-Foglio1-Unnamed_13
Genes (14): DUT TLE1 TLE5 ATP5ME VDAC1 TOMM20 CASP4 TOMM40 CTBP1 BCL2L11 VDAC3 TIMM22 TLE3 STIP1

Column: table_5.xlsx-Foglio1-Unnamed_14
Genes (44): FKBP2 SETD1B MARK2 MAPK7 TUBA1C PHC1 PFKL TNRC6C DHFR CTNNBIP1 BLOC1S6 HCFC1 CDK16 ARAF PFKM CEP97 KHSRP PKM IMPDH2 AHNAK CDC37 PHF20 GEMIN4 TUBA1B AP1S1 BLOC1S3 ASF1A SMARCA2 AGO1 CACYBP CEP63 RGS19 CCT6A CALB1 HACL1 CEP192 H3-3A MGA PHC3 E2F2 MAPK11 GAB1 TFDP1 MAPRE1

Column: table_5.xlsx-Foglio1-Unnamed_15
Genes (11): GGT1 VAT1 TNR GSTA4 MGST1 KIAA1217 FBLN1 HSD17B11 ADH5 IDH3A CS

Column: table_4.xlsx-Foglio1-Supplementary_table_4_Target_genes_of_the_selected_miRNAs_that_are_targeted_by_lncRNAs_modulated_in_PsA
Caption: selecting only transcripts that also resulted when modulated in the Clariom D array (Table **S4**)  Target genes of the selected microRNAs that are targeted by long non-coding RNAs modulated in psoriatic arthritis  Click here for additional data file
Genes (223): PAG1 GOLGA8O DNAAF9 FOXJ2 PPARD ROBO1 CSMD3 ATXN7 ADISSP AHNAK ARHGAP17 JAKMIP1 TTYH3 CCT6A FJX1 PDE5A PNPLA2 ERRFI1 FBXW7 NETO2 MAT2B CCNL1 TMEM63B QTMAN SERTAD3 MEF2D FRMD4A MAGT1 TNFRSF21 RAB27B AMBRA1 SEMA3A KLF2 KLF5 IKZF4 SOS1 ATP13A2 DENND4B FNBP4 MED16 WASL SLC20A2 FRMD4B PPP6R1 PHF6 PAOX PCGF5 SH3D19 MEIS2 CSF1 CDK5R1 TBC1D10C ZBTB4 STC1 TNRC6C RAD23A USP46 ACBD5 NFIA OSBPL10 YIF1A RUNX1 TMEM100 FBXL19 RABGAP1L FXR1 GATA6 SMARCD1 GAB1 TGFBR2 YPEL3 TERF2 CDK13 MDM4 TRIM8 NECTIN1 MOGS RAB34 ULK3 PXN VMP1 PSME3 FAM168B MDK MYO10 TNFRSF1B LRIG1 FHIP1B PPARGC1A BCAP29 C11orf24 LRRC41 RNF38 DYRK1B HMBOX1 FAM222B POU6F1 SHOC2 GPRC5A ARL6IP1 ETFA JPT1 CCDC6 KDELR1 MET FERMT2 SPART MAPRE1 CCR7 MYBL2 BPTF CEP63 ZNF821 SLC41A1 G3BP2 ATG4D DDAH1 PFKM CUL5 MAP3K12 ESCO1 ORAI1 USP47 PSMF1 PTPN3 SCD VDAC1 MYO1B FAM117B RHBDF2 RFFL BCL2L11 TRA2B TSPAN18 TSPAN6 ZNF652 MYLK MAP4 SYNGR2 UBAP2L PAQR3 GBF1 ZHX2 RELA MNT SMS ATE1 CNNM4 NSMF MAST2 TESK2 RFX7 NEDD4L USP45 FOXP4 SESN3 TRAF3 KLF7 NFIX LAMA3 ASPH MTMR14 SRPRA TANC1 TSG101 FOXJ3 CEP97 LHX8 FURIN CBLL1 MSMO1 FNDC3B EFNB2 SRM RBM33 DPY30 GJA1 CNOT7 CRTC2 PYGO2 DNAJC30 DCUN1D4 PHACTR4 ASB6 SRRM1 PAF1 TBPL1 KMT2B PHF1 PCMTD1 CEP128 HNRNPUL1 PXK GNAI1 SAT1 NFIL3 CALB1 FZD6 TEX261 ADCY3 MAF1 RALBP1 CD151 AFF1 RO60 MMS19 ERF SEMA4B ZFYVE21 PNRC2 DAAM1 TSHZ1 BICC1 LLGL2 NACC1 CS ADD3 RAP1A SUMO3 FOXK2 FPGS OSTF1 TRIAP1

Column: table_2.xlsx-Foglio1-Unnamed_3
Caption: the above-mentioned criteria. The complete list of modulated genes can be found in Table **S2**  Genes modulated in psoriatic arthritis patients versus healthy subjects  Click here for additional data file
Genes (1575): SYNE3 CCNL1 MEOX1 THAP7 TBC1D10C GGT1 ARMC12 SPMIP4 TDP2 PSMD6 DVL3 ZNF574 KLF7 TMUB1 IGF1R ZNF142 PSMA7 FAM222B MOGS ERRFI1 CLEC1B SPZ1 GATA6 GGNBP2 EMC3 DDX10 H1-2 MAP3K14 PXMP4 POPDC3 SMS RPL6 TMEM219 FERMT2 COL14A1 PRR12 PHACTR3 NUTM2E PRMT2 CCR7 ME1 POLR2L CA2 FAM53B HCST DYRK3 MAST2 EMC4 GSK3A CYP4B1 CHMP1B PSMB1 DYRK1B KRT18 OR10K2 PSMF1 BORCS7 LGALSL RBMXL3 NQO1 UCHL3 ACMSD KRT19 CALB1 SMIM29 RAB25 CDIPT ATG4D VPS18 ACTN4 STRN4 PAIP2 TIMM22 LSM14A GAB2 TMEM45B ATP2A2 MGA MRM1 FRMD4A PACSIN3 SPI1 PPDPF SLC35F6 AMBRA1 NCCRP1 RAB7A MNT CRYGC ATP5MF TMCO6 MME PGAP6 UBALD1 MIF4GD GOLGA8N HGH1 NDUFA6 MAN2C1 GBF1 ROPN1 NOL9 KCTD13 CSTA ETFA DDAH1 SLC43A3 CCDC14 TP53TG5 ALG3 INTS15 SEL1L NUCB2 SOS1 CEP97 MAPK7 CNNM3 UPF1 ABCB6 NPDC1 TCF7 ATXN2 RALBP1 ZYX PCNA COPS4 RPS6KB2 PAQR3 RNF126 TIA1 TMEM100 SLC2A11 STXBP2 GGH CCDC6 RGS18 SPINT1 ZBTB37 SLC25A52 DEMA1 CDC6 PDK2 LLGL2 ATG9A IGF2BP1 ANKRD46 PROSER1 YDJC REXO2 SLC20A2 MORF4L1 ARMC8 ACTR1B CCT6A PCMTD1 ZNF513 HSD17B11 PIP5K1C NRM OR5T2 UCP2 GPC3 VPS29 ZNF33B MBD1 RIPOR1 TECPR1 STAU2 SERTAD2 MGRN1 MAT2B PRPF38A TNRC6C NOC4L P2RY12 TRAPPC4 SLC4A2 TSPAN6 ZNF763 DHCR7 KIFC2 TRIAP1 MAL2 EHD2 HOMER3 IDH3A ZNF836 TXNL4B NEIL1 LGR4 CTBP1 TRMT61A CHAMP1 CAPZA1 GRWD1 ATF6B CAPN2 TRIM33 TLNRD1 RCOR3 C11orf68 SGSH PNPLA2 RAB1B DMAC2 PACS1 SH3BGRL2 RGL2 ZFP36L1 KCTD2 EMC2 ERICH6B SLC7A2 RBM33 IFI27 TIMM17B PDCD10 DGKA AP1M1 RELA CD226 NUDT19 MAP4 TEAD2 CCDC124 SLC25A23 LAT RASGRP4 PCYOX1L SP2 CTNNBIP1 ABCA5 R3HCC1L GAS2L3 PRRT1 PERP NCOR2 POU2F1 PPARD FCER2 DPY19L1 MS4A14 PIGT RFNG FGD2 CCDC91 CCDC97 ZHX3 FZD6 ANKRD10 TNFRSF25 MRPL38 SEMA3C NUDT4 BRI3BP CHKB PCNX4 VPS51 CIITA PIAS3 DAG1 CLN6 ANKIB1 KPNA7 ZNF793 MYO1C EPHA2 MRPL46 CNPPD1 CAVIN2 VENTX PUSL1 CDK2AP2 IMMP2L ANAPC16 DUOX2 TEAD3 MRPS2 CCS IL18BP PCBP4 ALOX12B RAB34 DIABLO TMEM131 DENND4B PRAC1 NOTCH1 SLC75A1 SLC66A2 CHEK2 MEF2C ULK3 CNPY3 MYLK CCNA2 CXCR2 MMRN1 PTPN3 ARL2 SERTAD3 FADS2 EIF4G1 RHBDF2 CD7 AHNAK BAIAP2L1 NADSYN1 KRTAP19-5 ADH5 CRTC2 FCMR TANC1 MAL ATP5F1D AFF2 MFSD12 XRCC3 CARM1 ZNF585A TEPSIN DAO PHF21A ZDHHC8 USP46 DCUN1D4 SVOP RPRD1B CPA4 ARL4A SH3D19 ZNF786 RHOBTB2 USP45 SAMD4A CYB5R3 SH3RF1 POLRMT SRRM1 UQCRB SYNGR2 TRABD LPIN2 G3BP2 POU6F1 LHX8 FOXK2 FKBP2 C3 TJP2 SPEF2 TNK2 PEDS1-UBE2V1 COTL1 AIRE ELAC1 GOLGA6L7 SLC68A1 CCT4 POT1 ACSF3 RNF207 SPRYD3 EEIG1 VAMP4 REEP5 BAG6 FXYD7 GTPBP1 TMEM106A SLC16A7 GZMA LPCAT4 FAM117A FRMD4B RAD9A TSG101 DNAJC21 CYP2W1 TRAPPC13 SREK1 SRP54 CARD16 TAF1C MARK3 CYP2S1 CEP192 GPHN RALGPS1 DAAM1 AMD1 RPL7A MRFAP1 TCTA E2F2 TM4SF1 SF3B5 RFC1 TERF2 PFAS KCNC3 SLMAP SLC15A1 VAMP2 RPL17-C18orf32 KIAA1549 SPATA2 SRBD1 NABP2 NAA60 UBE2L3 MYH10 BEND2 SEPTIN7 RAB27B MTMR14 MTSS1 STIP1 SLC7A1 IGF2BP2 DEFB134 RO60 ATOSB DMWD MAF1 ERCC2 UBE2V2 STAT6 LRP6 TNFRSF21 DPH5 CCDC15 CENPB AGPAT2 SNRPD3 ODF2L BCL9 R3HDM1 ATXN7 ADISSP PHACTR4 FBLN1 FAM168A GMPPB CNN3 TMCO1 MED15 PLPP3 SLC8B1 E4F1 ADAM19 EBAG9 TARBP1 CYB5R2 PLRG1 ACTR6 MAGEC2 PEA15 SUN2 NDOR1 G6PC3 SART1 COPE WASL MPPE1 HLA-DPA1 ARHGDIA AXIN1 WDR6 LPP PEG10 BPTF XRN1 RP2 BTN3A1 SRSF7 PHC3 TFB1M C11orf58 MECOM NDUFB6 PYGO2 NDST1 TRAIP AP1S1 RGS9 SF3B4 BZW1 MAP3K7CL FPGS FBXW5 PKP1 CAMTA2 ENG GPATCH11 ZRANB2 DPP9 CPSF7 KLF5 RPS14 ATP6V0C SH3GLB2 FAM117B GABBR1 CDHR1 DPY30 IFT80 MAFK CCNI ZNF76 MAP2K3 EXOSC10 KIF15 RHBDD2 CDON RAD23A CCT7 SIGLEC10 SHOC2 ZNF652 LRIG1 UBL5 PTGES2 ADD3 ARPC5 GTSF1 STARD3NL INSRR HMGN1 DLGAP4 CTNNBL1 ZNF277 PPP2R5C LZTR1 PDLIM2 STK35 SPA17 AAK1 BECN1 METTL23 B3GAT3 CABIN1 USF3 TUBA1C GPX3 SLC25A14 KDELR1 MRPL2 SRGAP1 DDX27 SNRNP40 DEDD2 CEP95 PITPNM1 PTGFRN PORCN PSMC1 ZDHHC3 GBP1 PFKL HGS SFSWAP HSF1 CORO1A KRT6A HDHD5 PLK1 TMEM259 USP1 PRAG1 PEMT SLIT2 KCNQ4 IMPA1 ELF4 WASF1 RSU1 LENG8 TAB3 PCED1A DCAKD SEMA3A LILRB2 MLST8 BRPF3 HPS3 PDE5A ACBD5 ZFYVE21 DSP FJX1 DMKN STING1 TP53I11 BBS9 PCIF1 GPR137 GPN2 SRM TNR MEST CLEC2D CYP4V2 SDCBP SEMA4B TRIM49 PXK TMEM115 RNF44 FOXK1 MTERF1 ARHGAP4 BSG CFAP210 KCNH3 ARID1A GATD1 LPCAT3 DHCR24 SLC61A1 SHISAL2A CYCS CD151 CIDEB SMU1 TRAPPC1 DCP1B ADRM1 TDRKH FOXM1 TFE3 GLI4 HNRNPUL1 GAB1 TNFSF12 NFIX PSTK MRPL1 MED16 TESPA1 TCN1 PCGF5 PF4 ALG12 LSR FNDC3B GRK6 CCNE1 NETO2 EFNB2 SETD1B CATSPERT ZNF821 CCSER1 RBBP6 SELENOM SYTL2 NOL4L RUFY1 HSD17B1 TBK1 PLPP2 GALNT10 FNBP4 TOM1L2 PVRIG DDX1 SHARPIN RBM19 MAP2K2 GEMIN4 LMTK1 ZNF512B ARHGAP17 GJA1 FKBP10 RGS10 CHORDC1 ATP13A1 SPRY2 STXBP1 BLOC1S3 MED22 TIMM50 PATZ1 SAP18 UHRF1 ELK1 TACC1 DEFB116 NEXN METTL26 PMP2 RBM38 CRTC3 LMBRD1 HSP90AB1 UBE2M ERP27 POLL BBLN TRIM48 PPBP TMEM150A RAB43 SNAPC2 SACK1D RABGAP1L DUT UXT NDUFA12 BTN3A2 ZNF414 ADCY3 LGALS14 UBLCP1 MRPL12 PREX1 GNB2 ZNF335 TFDP1 RPL36AL IQSEC2 ORAI1 SMG5 TGFBR2 TREML2 PF4V1 CUL4B RANBP10 OSTF1 TRIM28 ZC3H8 TTYH3 PTGDR TOGARAM2 CD6 FBXL16 CDK5R1 PTGS2 PFN1 FASN CS ZNF324 FXYD5 SF3B1 ESYT1 C19orf33 VPS9D1 C20orf96 SYNPO TRAM2 MDK PRMT2IP OGFRL1 SCAF4 FHDC1 RGS16 RAI1 LARGE2 NUAK2 DRC5 PGRMC1 SRSF3 AFF1 ZHX2 RFX7 USP35 CAMK1 MRFAP1L1 CLK4 PLCD3 POGZ POM121C EID1 TAMM41 P2RY8 DHFR PHF12 MARK2 DNAJC7 SPNS1 TMEM248 PRKDC RNF123 IGSF8 SH3GL1 MRE11 CSRNP2 RINT1 ARHGEF5 FCSK CNNM4 VDAC1 EPM2AIP1 CREG1 RPL7L1 MNMIP1 MARCHF7 SEC16A SNAP29 STXBP3 SECTM1 CD24 YPEL3 B3GNT2 TRIM32 SNX20 CXCR1 SLC12A9 RPL21 KIAA1549L SACK1G SERINC2 PRRC2A RPL22 PSMA4 ENKUR PHF2 CWC15 U2AF1 NDUFA5 P3H2 SCAMP1 VAV2 PBDC1 RBM42 GZMB STK26 DDX59 LSM1 RAVER1 SHKBP1 PROSER3 SF3A3 RESF1 GORASP1 ESS2 MAVS DCXR RPL26 WAS VAT1 ARAF ARL8A FBXW7 MYD88 MESP1 TSPAN33 MAP7D3 ETV6 SMPD2 SEPTIN11 SLC1A5 TRANK1 TAF10 ASPH BEAN1 ADAMTS1 ISOC2 IQGAP1 MLF2 SYVN1 TMEM138 CSNK1G2 NAPSA ORC6 DNM3 ARHGEF1 JMJD8 NDFIP2 SAP130 NACC1 ATN1 CXADR CASP4 LRP5 LSM6 SLC27A1 CSAG3 FBXL19 CASP8 BANF1 RPL31 SYCP2 KLF2 MBNL2 MAPRE1 PPP1R35 SYNJ2 KIAA1217 EPAS1 HIPK2 XBP1 REPS2 NSMCE4A SETD1A BCL2L11 FXR1 CHMP6 AP2A2 HOXB7 ARHGAP9 SRP14 P2RX1 GBP2 CNOT3 TOR2A RIT1 CD82 SMYD5 SAG OSBPL10 IWS1 SMG9 SMARCB1 PAF1 EFHD1 MLXIP COASY MAGT1 PAOX ZFP36L2 BCAP29 CDH6 CACYBP SCD ZNF790 VSIR KCNAB3 ATP13A2 TPX2 ENTREP3 GSTA4 SPPL2B FBXO27 KIDINS220 SLC4A7 COX8A SIPA1L3 CCDC85B BUB3 PTPRS MAPK11 CUL5 SRRM2 HECTD3 PKM MS4A12 TAF7 TSPAN12 GYS1 PRAMEF25 GUCY1B1 RSRC1 PSMC4 SH3BP4 DHRS7 CLCNKA MPEG1 CD28 YIF1B ZSWIM5 DNAJC4 EIF4B MAPK3 KRT8 ERG ZSWIM1 TCIRG1 CLCN4 ZNF319 IL18RAP ZNF358 ZFAND1 EIF4EBP1 SLC7A6 GSX2 RMND5A WASF2 MMS19 CLSPN PIK3C2B IMPDH2 ATPSCKMT ZMIZ2 PLA2G6 ZBTB4 ACSS1 TRAF3 LATS1 TMX1 MEF2D PNRC2 TOMM40 PDXK MPV17L2 TRA2B SLC48A1 VOPP1 SBNO2 ADAM8 MYL6B PTPA G0S2 RUSF1 SLCO4C1 ZNF592 NACA2 ZNF496 FKBP8 SPCS2 BAG3 FHL3 NOXA1 CEP128 CCDC47 NKAIN4 HERC5 SRGN KDELR2 PLEKHM2 NRROS GALNS PSMA1 MAP4K5 LMO1 YIF1A HENMT1 ATAT1 RIOK2 NR2F2 CLDN1 CWF19L2 DENND1C CDHR5 CNST RPL19 RUNX1 KIF20A TBL1X PPP1R1C GOLGA8O RNASE1 TMEM238 CKB ITGB4 FURIN GTF3C2 FKBP4 PLAGL2 ARHGAP31 BAG4 RPA3 TRIM61 TMEM37 ATP2A3 ZNF395 FAM168B ZMYND11 BCL2A1 CUL1 JAZF1 CCN2 PECAM1 MYT1L POLD2 FAM204A RFC5 PRKACB COX17 RC3H1 RBM39 NECTIN1 KCTD11 SAMM50 LYAR PRSS8 CSF1 ATXN2L CBFA2T2 SSH2 TESK2 ELMOD3 NCDN TXNRD2 TCAP PPP6R1 NBN TAF2 FYTTD1 SLC6A12 METTL14 LRRC41 KLRB1 EIF3M MOSPD3 NFIC SAT1 LSM7 ZCCHC17 TMEM220 CLDN4 FHIP1B PARK7 ZBTB3 RAB6A SYF2 FCGR3B AIMP2 CALCOCO2 PODN GRAMD1A RPS16 CRAMP1 EIF6 ERF CEP63 SERTAD4 PSPC1 ATP5PB ADIPOR1 GZMK PGAP3 BMF CAPN5 RAB29 AGO1 SLC41A1 VAC14 KCNH2 CYB561A3 SIRPB1 RPL10A H1-4 MYO10 PALB2 FCRL6 TRIM71 CDK16 TSPAN18 UBE2A RPL18A NCS1 VRK1 ASCC3 BCL9L MET LIX1L GPAA1 VPS41 SSBP4 MGST1 JPT1 PRPF18 FLT3LG SLC44A3 LOC102724197 FBXO44 PI4K2B RNF146 PHF20 ANKRD2 ZNF362 PFKM USP47 HMG20B DGUOK MTREX HMBOX1 HNRNPH2 CAPN1 VPS8 ZNF860 PTGR1 TEX261 SS18L2 CD300A DNPEP POM121 ATP5MC2 DYNLL1 RAMP1 SLC35C1 H2AC6 SMARCA2 NUDT21 PLBD2 PLP2 ACTMAP MAK RPL7 TRA2A RANBP9 CARD10 TSGA10 CLUH BMS1 MDM4 CCDC92 LAMA2 PIM1 APRT NEK6 TRAK1 CHMP2A VCPKMT SMARCE1 MYDGF RNFT1 C6orf132 CD79A ITM2A FOXJ2 GHITM RNF38 GLMP DEPDC1 WDR89 TRAF2 QTMAN HGSNAT BFSP2 GPSM3 ATE1 LMNA RGP1 LIMD2 KXD1 HDAC10 XRCC1 CDH3 MEIS2 COX4I1 INCENP SHISA5 CD247 MEN1 TRIM41 ZNF10 PHF6 SIMC1 SH2B1 CNOT7 CTSD HMGCLL1 TSHZ1 ROBO1 HELZ HACD3 ATP5MG CRTAP TJAP1 FBRS ARHGAP19 SETD5 NUDT5 PWP2 RFFL TNPO2 DNAJB14 CORO1B SCAMP2 SESN3 RGS19 BICDL1 NEMF FCHSD2 PRR11 NUP214 OR52K2 KMT2B TBPL1 IKZF4 ZC3H12D SYNGR1 DNPH1 SGSM2 SUPT20HL2 UQCRC1 TOR3A DDX49 RAB11A BLOC1S5 SMG7 SNX25 VSIG1 LDAH MBD6 ZNF71 VIPR1 NFIA AHNAK2 MSMO1 IDUA SHC1 LAMC1 ST6GALNAC1 GATA3 XRCC6 TOMM20 BET1L ZDHHC9 EPB41L4B ZNF384 TIPRL SH2D3A AXIN2 CAV1 SF3A1 PSME3 AKT1S1 HNRNPL TLE1 ZC4H2 DDX52 PDE4A PHGDH LAPTM4B PELP1 FADS3 MYL12B ASB6 SUMO3 MAU2 PAG1 RASGRF1 LAMA3 MRPL47 MYBL2 BLTP3A FDPS SMAD3 DND1 RTRAF RYBP RAB15 NKAPD1 ORAI2 MYO1B APH1A DPP7 ZMPSTE24 H6PD CASTOR2 PMPCB CCAR2 DDX50 NOL6 PXN SCAP BAIAP2 LPAR1 CSMD3 CCDC28A ABHD6 ZNF491 WIPF1 LARP1 CD244 GNL2 RAF1 ATP1A1 BSCL2 HYOU1 CSDE1 PLEKHG4 DNAJC30 LMF2 NDUFA10 RPS21 TTI1 MAN2B2 C19orf47 HMGA1 MAN2B1 TRIM8 RNF187 CDC123 GNAI1 STAU1 CD37 ATP5ME ARHGAP8 HCFC1 CBLL1 RAB35 NEDD4L ASF1A ANLN LDB1 THOC6 NFATC1 SDC1 ERCC1 SDHAF3 FAM89B UBAP2L GPR82 FCGR3A UFSP2 PCED1B SRSF5 MEIG1 MADD TBC1D10A POU2F2 S100A11 TLE5 PEX26 PDE9A PRAME SLC25A39 ADGRF1 TKFC THRA GUCD1 CLPTM1 SLC6A9 EIF4EBP2 NCOA5 FSAF1 RPL14 DNAAF9 AAAS H1-3 OGFOD3 PML TSC2 RB1CC1 KLRF1 PRR14 AFTPH AGAP3 MAP4K2 GATM ZDHHC12 HACL1 PPARGC1A CP TAF12 BAX ERGIC3 SACM1L TMEM63B TAPBP SOX9 TNFRSF12A SLC9A8 C1QB CREB3L2 MRPS9 CASP7 PITPNB APOBEC3G CHI3L2 SH3BP2 SEC24A MAP2K6 FOXE3 TUBA1B HSP90AA1 HNRNPDL PAQR5 RMDN2 C11orf24 KCNH7 SRPRA PUDP BICC1 SH3BGRL3 ARSA RIN3 XAF1 RPUSD1 P4HB PHC1 NAPA INO80D PSMD4 STAG2 VPS13B SPART ZNF227 KRT23 TK1 RPL35 MICAL1 WDR19 RAP1A CDC5L ZMIZ1 PDHA2 MAP3K12 STC1 STRADA NT5DC2 FOXJ3 IQCF2 SSB TRIM24 CDC42BPB HNRNPC PEDS1 NDUFB11 SIM1 TAFA3 TAF6 LRP10 GMFG PGA5 PPARGC1B TRIM7 WWC1 UPK1B SMARCD1 MYO5B SENP1 TAX1BP1 ISYNA1 RBM22 NCALD KRTCAP3 TOR4A TPP1 BOLL FAIM GORASP2 VDAC3 NDUFA3 TLE3 GSDMD RHOG EPN1 CDK13 SMAD6 ADCY7 WBP4 SIGMAR1 PHF1 NFIL3 DAP3 IGFALS JAKMIP1 USP22 TUB SF3B6 NME4 PLOD1 RPRD2 STARD10 SCP2 NACA IRAG2 RANBP6 ARL6IP1 DCAF5 FOXP3 ESCO1 APOBEC3C IL12RB1 PLTP MRPS31 UCN3 RNF26 FBXO3 BLOC1S6 CUL3 HSD17B7 ASB12 DDX21 CSRNP3 ZC3H7B UFC1 FBXL14
